Paper: PMC5697879
Gene lists read by software from the paper's tables and supplementary files (Rummagene). Names were converted to human gene symbols, whatever the organism studied; row order is not kept.

Column: pntd.0005979.s003.docx-0-Gene
Caption: The principal components (S1 Fig: supplementary data) and FST values (**S2 Table**)  Fisher association analysis results.(DOCX)  Click here for additional data file
Genes (14): IL4 HP TNF IL6 IL1B HPR MIF CXCL8 IL12B CFH IL10 IL12RB1 APOL1 IL4R

Column: pntd.0005979.s002.docx-0-Gene
Caption: of the candidate genes, and SNPs and indels is shown in the supplementary data **S1 Table**  Candidate genes and SNPs identified and selected for this study.(DOCX)  Click here for additional data file
Genes (16): HLA-G IL12RB1 IL4 TNF IL4R HPR HP MIF IL12B APOL1 IL6 IL10 IL1B CXCL8 HLA-A CFH
